Paper: PMC10199227
Gene lists read by software from the paper's tables and supplementary files (Rummagene). Names were converted to human gene symbols, whatever the organism studied; row order is not kept.

Column: mmc1.docx-0-Genes
Caption: Multimedia component 1
Genes (29): NCBP1 AGO2 NUDT11 NUDT4 CYFIP1 WDR4 NCBP3 NCBP2L NSUN2 EIF4A1 SNUPN NUDT16 EIF4E2 METTL1 LARP1 DCP2 NUDT3 EIF4E1B LSM1 EIF3D EIF4E GEMIN5 DCPS IFIT5 NCBP2 EIF4E3 NUDT10 EIF4G3 NUDT4B
